Paper: PMC8732347 (part 1 of 2)
Source: Rummagene, which extracts columns of genes from supplementary tables. Genes are given as human symbols even where the study used another organism, and not in the table's order.

Column: MOL2-16-219-s002.xlsx-LNZ308-upregulated-external_gene_name
Caption: of +1.5 were regarded as differentially expressed genes (DEGs). DEGs are displayed in Table **S1**  Table S1. List of up‐ and down‐ regulated DEG for the LNZ308 and U87 samples at a 5% threshold, and log‐fold change of 1.5  Click here for additional data file
Genes (1006): SLC12A2, IL34, NLRP11, MYH10, ZNF415, RBM20, CXCL12, HOXA13, MACC1, TPM1, DAB1, MN1, PPFIA2, ABLIM1, EYA1, PPP1R16B, LRIG3, THSD7A, DYNC1I1, CHST12, IGF1, FNDC5, KCNJ2, RNF133, BRICD5, DLX5, IL7R, NOL4, CDH3, LAMA1, SLC22A3, LRRC7, GNRH2, CYS1, FOXQ1, CDC42EP3, PLBD1, NPAS4, IDO1, NEURL3, B3GALNT1, SLC38A4, MRS2, PLCH1, PTGER4, MAP3K15, KRT17, SLC9A2, C1orf115, PLCB1, SPINK5, IFIT1, USP18, HOXC11, STK31, NEXN, OGDHL, NMUR2, RHPN2, TSPAN2, TAGLN, BAG1, ANKRD6, COL11A1, BAMBI, GRIP2, PRKAA2, FAM110B, TRO, NPTX1, KCNH1, CACNG4, CNNM1, CLEC12B, BPIFB4, SMIM17, NXN, EGFLAM, MB, GABRA2, RBM24, KIT, BDH1, CBLN2, LRP2, SULF1, MAN1C1, DUSP26, PEAK3, GFRA1, BEND5, ZNF486, FBN2, IGFBP7, FAM184B, UNC5C, TMEM25, NTRK2, CYP7B1, C19orf18, CYP1A1, ZNF560, ARAP2, CCN3, MAT1A, TYRP1, PROX1, PDK4, ZNF836, GALNT15, EPHA5, BMP3, KCNAB1, NTNG2, OLR1, RILP, CCDC62, ZFP3, ZNF582, ZNF443, GBP1, GPER1, GNAO1, CPNE4, KIAA0319, ZNF491, PCDHGB3, MS4A7, CCNA1, SPATA25, DNASE1L2, FOXF2, ZNF441, POMZP3, ZBTB18, MYEF2, ZNF625, STARD9, C4orf54, USP43, DCDC2, LZTS1, KIF1A, ZNF677, AKAP19, LBH, PIK3AP1, ACTG2, EDARADD, PTGES3L, GZMA, EFEMP1, ZNF254, PCDHB3, ADAMTS10, CEACAM1, ZNF878, SLC14A1, PLAAT5, HGFAC, CACNA1H, ZNF595, SIAH3, COL4A2, COMTD1, ADAMTS20, CAMKV, SYDE2, CRISPLD2, DMRT2, PPP1R9A, FGF9, FRAS1, TLL1, MGAT4A, NAV2, TRIM36, CA5B, DLAT, LTK, DSG3, PDLIM4, NECAB1, DLL1, LRRN1, ZNF234, PROM1, WFIKKN1, DNM3, FAM221A, NT5M, SP9, ZNF10, PCDHA10, TFAP2A, MTUS1, FABP3, CYTL1, ZNF844, GPD1, HMGN3, ACADM, ADGRG6, ZNF442, TRIM67, P2RX7, CLSTN2, SLC25A10, NMNAT3, ZNF578, ZNF880, ZNF665, VIPR2, GABRG2, MUC19, ACBD7, YPEL1, ZNF610, FRMD3, ZNF296, ZNF132, PGBD5, CHST8, GRM7, RNF144B, LRP3, TMPRSS2, PXDN, LHX4, POU3F4, ZNF701, ZNF676, WNK2, FGD4, FKBP5, HLA-DOB, DTX3, MGAT5B, ZNF793, NNT, DUSP15, RFLNB, CHRNA1, LRRC2, KLHDC7A, ZNF383, COQ8A, ARFGEF3, ZNF382, IL17B, EXPH5, ADAMTS15, SIK1, LYPD1, RCAN2, FSTL3, GASK1B, KSR2, REEP1, TSFM, SULT1C4, ACSS1, FOXD3, TP63, SLAMF7, AHRR, RAB11FIP1, REC8, BCL2L11, CX3CL1, GMPR, DAPK2, PCDH17, TEX15, NFIB, SPEF1, ZNF883, HS3ST5, GET4, PERM1, TINCR, FOXE1, EPHA7, KLRD1, ADRB2, NKX2-2, SORL1, SLC1A4, CABP7, ACTA1, HAPLN1, SLC6A19, LIMS2, SHE, CYP27B1, ZNF345, LEF1, DOK3, RXFP1, TEKTIP1, IDH3A, RASSF2, TRPC3, NMU, DKK2, DEF6, LPP, BMP7, SH3TC1, SLC44A2, COL14A1, GRIP1, AGMAT, ESR2, SH3GL2, SALL2, PASK, SLC2A12, CDH6, RASGRF2, SHOC1, ANKRD1, SALL1, ACADL, CEND1, BSPH1, ZNF492, C6orf15, CYP26A1, CPXM1, ZNF540, ZNF814, STOX2, F13A1, NKAIN2, SCN1B, ZNF630, ATP13A5, GLYATL2, ZNF66, ZNF431, RAB11FIP4, ST6GALNAC5, IMPG2, TMEM170B, KRTAP7-1, MEST, NCAM1, ZNF420, RAPGEF4, MAP2K6, SOX6, ADAMTS14, MARCKSL1, COLQ, FBXW10B, MSTN, KATNAL2, GPNMB, CPED1, EPS8, DUSP2, PCDHB7, COL25A1, BHLHE22, PCDHB4, NFE2L3, TNFSF12, CDH10, IGSF23, HOXC13, ADAMTS9, ELMO1, ZNF738, HLF, RPE65, PATJ, TENM1, DLK2, WNT4, C7, GPC3, NKD1, KNDC1, RNF150, IRX1, MSH4, DCHS1, ERC2, CYP2J2, SLC43A2, PCDHB6, ZNF718, SPTBN2, SIPA1L2, C1QTNF2, PRKAR2B, ROR1, ZNF611, FAT3, ZNF583, FILIP1L, SFRP2, SLC9A4, PPM1H, AMZ1, ZNF485, VAMP1, ATP13A4, PCLO, RIPOR2, NXPH2, WWC1, TIAM2, SNCA, LPAR1, ASRGL1, ARL13A, SLC25A4, ZMAT4, TIPARP, PKP2, CHST9, SYT12, DOK5, COL23A1, GSTM4, ST6GALNAC3, KRTAP20-2, CHRM2, EFNA1, SLC16A6, DLX6, FNDC1, OVCH2, GLT8D2, ST8SIA5, PCDHB13, RTN4RL1, HIC1, UNC80, BRME1, ZNF879, GADL1, CLCNKA, MYL9, TGFB2, ACTN2, SECTM1, GNAL, APOE, COL4A1, IGSF11, SIM2, RAB42, ZNF69, SUCNR1, GRAMD4, MYCN, CHN2, HHIP, FGD6, MCF2L2, ZNF253, ZDHHC22, SLC40A1, GMFG, PCDHB16, TERT, PCDHB9, RIMKLA, MEPE, DRD1, ZNF528, ZNF682, GIPR, RFTN1, CPB1, CYP27A1, ZNF43, TRAF5, ZNF529, ZNF506, VWA7, FAM169A, CD7, NTM, DNAI7, CABLES1, TFAP2C, NRG4, ZNF850, PXYLP1, NEB, STON1-GTF2A1L, SLC25A18, RHOJ, COLEC10, PLXNA2, RNF207, TMT1A, LPAR6, GBGT1, APOC1, TNXB, ACAT2, SLC13A1, IGFBP5, CYP1B1, TNFRSF13C, ARHGAP20, CNTNAP4, ECHDC2, BMF, CNTNAP3C, DDTL, VWF, RASL10A, CHRD, KRT81, RNF115, HAS3, GDNF, TMEM143, TPRN, SORT1, MYOCD, CCN5, TFCP2L1, CACNA1E, RNF223, NRXN3, CA2, XIRP2, ZNF736, SOX11, ARX, DAAM2, RAB3A, ZNF300, SLC16A10, ZNF875, ZNF502, HFM1, MYLK, ZIC5, PODXL, ADCY1, TM6SF1, TCN2, TMPRSS5, ZNF439, SH3BP4, THBS1, MNX1, PCDHB11, TMEM178A, PRTG, TRIM73, NR0B1, TMSB15A, PAPLN, SLC22A23, SYT14, ZNF790, OTULINL, ZNF708, DPYSL3, PTGFR, ZNF140, NAALAD2, NLGN4X, NOTUM, PSTPIP2, SORCS1, C20orf204, ZNF98, CHRNE, COL15A1, ZNF808, ZNF724, ZNF493, B3GALT2, DSC2, FOXRED2, CD34, TF, SOBP, TRMT9B, CCN2, ZNF362, ZFP82, NKD2, MCRIP2, IQGAP2, RRAGD, PLCB2, BMP5, UMODL1, TGM5, PHACTR3, GRIN1, WDR72, CCN1, ZNF221, FEZ1, ESAM, DIO2, ADAMTSL2, CASQ2, AGBL1, ASXL3, NANOS1, ZNF704, SLCO2B1, ZNF471, ATP8B1, ARSG, PRR22, MUC6, ITGA4, ZNF563, TBCE, ASPA, SP8, PTCH2, SCARF1, CD24, GBP2, RDH13, SLC16A2, WDFY4, ZNF649, ZNF607, SCARA3, SLC16A14, ZNF681, FOXF1, POTEC, ZNF71, CER1, SHISA7, SEMA3A, ZNF559, BMP6, FOXC1, ERG, ZNF763, COL24A1, SYT13, GBP6, ITGA8, EPB41L4A, CA8, MAP3K21, FA2H, CFAP251, SPANXD, GLDN, CEACAM20, FRMD5, NOSTRIN, SYT2, NRXN1, SLC25A27, ANKRD30A, ZNF208, ENPP4, SYNGR3, ZNF93, INHBC, MAP3K1, EDN1, ANKRD30B, KIAA1614, FREM2, CNTN5, KCNK1, NRCAM, MT3, AR, ATP2A3, LAMB4, CD163, SYT1, HOXC12, SULF2, EPHX4, FZD9, TRNP1, SKAP1, NEDD9, FGF17, BMP4, ABCA9, PLEKHD1, CCL2, GRPR, PDGFRL, RASEF, KIF26B, C3orf70, PREX2, SLC27A6, ANOS1, UBD, SLC7A10, CSRP2, PCDHB12, ETNPPL, ZC3HAV1L, ZNF320, ABCA13, CFHR1, RASGRP3, ADCY5, PCDHB10, TMIE, HRK, TDRD6, PSG4, MPZL2, CNR1, GRIA3, TM4SF18, PCDHB8, RANBP17, TIMP3, CP, NKX6-1, TRIL, SUGCT, MCCC1, LIMCH1, DHCR24, UNC13A, ZNF573, PRDX2, SAMD10, ALS2CL, OSR2, SHROOM4, CKB, LRRTM2, MCOLN3, INAVA, MUSK, ZNF20, CAVIN2, TCF7L1, BCAM, TNS3, INSM1, ABCG2, ABCB1, CTSV, PGCKA1, EN1, CYP39A1, SRRM3, PLXNA4, TBX3, LMNTD1, MUC20, PKD1L1, SPON2, SPATA9, RASGEF1B, DMRTA1, IBA57, ATOH8, PRODH, LAMA2, TRPV1, NDRG2, PAK6, GATA2, ZNF256, ZNF527, TMEM217, TMEM240, RGMA, PCP4L1, PCDHB5, ZNF8, CCDC116, ZNF141, EFCAB12, IRF4, SLITRK1, KCNE4, SPON1, PLSCR4, PCDHB15, DDAH2, TSPAN7, ZNF789, TMEM52B, ST3GAL5, C5orf46, KIAA0930, ADM5, ZNF626, FSTL5, SYNGR1, ZNF605, CARD16, ENPP5, CPXM2, HPX, PRICKLE1, PLA1A, FAXC, ZNF85, PLA2G7, SCN3A, DSP, ZNF257, MEGF10, SOX7, FN3K, NCALD, ZNF483, GCNT2, CEACAM19, DIPK1A, SERPINF1, ZKSCAN3, ST6GAL2, ZNF570, EID3, SLC15A2, IGFBPL1, PDE3B, ZNF331, CATSPERQ, ADAMTS3, CD96, CDH5, ACO2, PLN, KCNB1, ZSCAN31, GPR55, TESPA1, APCDD1, SESN3, POU2AF3, CRYAB, OAZ3, ACHE, FZD4, SHISA2, U2AF1, ZNF776, SCUBE1, CD226, EFS, NTRK3, ZNF723, NTN4, C9orf152, TGIF2, ZNF730, ECM1, CHRM3, SPAG17, AOPEP, TNFSF15, JPH2, NUAK2, C4BPB, RBPMS2, RYR2, SCARF2, ZNF44, RNLS, ZNF461, ZNF699, NKAIN1, B4GALNT3, PPARGC1A, CACNA1I, SLCO1C1, CDO1, CGAS, ZNF714, ENPEP, RNF43, CDKN2C, WFDC1, CENPV, SPECC1, PEG10, PLEKHA7, F2R, NCOR2, ZIK1, RASSF10, PKD1L2, ZNF385B, RORB, SOX21, HS3ST1, ST6GAL1, GABBR2, PDGFB, GPR37, SCN1A, NEUROG2, SORCS3, CNTNAP3, DNALI1, ADD2, STAP2, PDE6A, SCGB1D2, APOL4, CAPN9, ESM1, GPR183, KCNK13, PTCD1, BST1, TSPAN32, VN1R1, PCDHB2, CFHR3, DEPTOR, MAGEB17, HMGCS1, FEZF1, MITF, PODXL2, PDGFD, RHBDL1, SLC25A6, GTF2IRD2, NLGN1, SHISA3, NDUFAF5, ZNF90, ELAVL2, ZNF551, RTL3, C6orf163, ADGRL3, ABCB4, KCNG3, GBX2, IRX2, LYG2, RBP1, HS3ST3B1, LSMEM2, ANGPTL1, MEGF6, GPLD1, PI15, HUS1B, DEUP1, OVOL2, PCDHGB6, SLC5A12, ZNF114, SYNM, EFHD1, TRPM2, PDE7B, ARHGEF37, GUCY1A2, ELOVL2, RUNDC3B, CNN1, NTF3, ZNF577, PLEKHS1, ALDH5A1, MARVELD2, ZNF608, RPRM, GLDC, KHDC1, DSCAM, CIMIP2C, ZNF726, APOL3, LPAR4, SGCZ, DOC2B, KALRN, RNF148, TXNRD2, SLC12A7, AMH, OPRD1, ZNF566, FLRT3, TPO, GRAMD2B, FGL1, SH3BGRL2, ZNF100, BCO2, PCDH7, CBR3

Column: MOL2-16-219-s002.xlsx-LNZ308-upregulated-Ensembl_gene_id
Genes (1010): RPE65, APOE, KSR2, DAAM2, LRRN1, AHRR, PPFIA2, HMGCS1, ZNF300, TSPAN7, PCDHB12, ROR1, CEACAM20, TLL1, IDO1, ZNF878, LOC122455342, IRX1, SCARA3, PPP1R16B, NLGN4X, PASK, SEPTIN4, MNX1, COLQ, DYNC1I1, CCN5, SPATA9, HS3ST3B1, ZFP82, SYNGR1, SLC16A6, HOXC12, HFM1, FRAS1, NRG4, FABP3, SLC6A19, NOTUM, NKAIN1, CFHR3, TMEM170B, ANKRD1, TMSB15A, AR, CNN1, NKD2, TMEM217, FOXQ1, HUS1B, GBX2, SYNM, POMZP3, CEACAM1, ALDH5A1, RRAGD, GPD1, KIAA0319, PRICKLE1, GASK1B, PLBD1, PPARGC1A, GZMA, FGF17, RASGEF1B, NTRK2, GABBR2, KCNB1, KCNJ2, SPEF1, ZNF701, FILIP1L, OAZ3, POTEC, SCN1A, ADAMTS20, ZNF563, LAMA1, ZNF577, GRIP2, RHBDL1, NMUR2, U2AF1, ADAMTS14, TF, FNDC1, LPAR1, SRRM3, SGCZ, IL7R, COQ8A, FLRT3, ZNF789, RNF148, ABCG2, FZD4, ZNF724, TRAF5, MARVELD2, MEPE, CYP1A1, PXYLP1, ZNF502, SOBP, GRM7, CFHR1, SPANXD, B3GALT2, BSPH1, C3orf70, SCUBE1, ZNF20, ZNF714, VIPR2, ZNF605, RASSF2, ZNF486, ABLIM1, HS3ST1, NPTX1, COLEC10, DPYSL3, EFEMP1, ZNF607, ADCY1, FGL1, NEXN, ZNF790, RILP, NDRG2, MCCC1, SYT2, SLC12A7, SCN1B, KIF1A, GRIN1, FGD4, B4GALNT3, MTUS1, FA2H, EN1, IGFBP5, PCDHB2, ZNF415, TPM1, CKB, TIMP3, IRX2, TNFSF15, OLR1, REC8, GRPR, SLAMF7, IGSF23, SLC1A4, BPIFB4, INHBC, SLC25A27, ESR2, ZNF320, PLSCR4, TIAM2, SLC25A4, CACNA1E, ENPP5, ZNF883, CDO1, EFHD1, COL14A1, SIK1, AMZ1, ZDHHC22, SFRP2, ATP2A3, ZNF471, ZNF234, RAB11FIP1, C19orf18, ADGRG6, CLCNKA, BMP4, ZNF736, DAPK2, COL25A1, C1QTNF2, EXPH5, GRIA3, TNS3, PDGFB, CLSTN2, CRYAB, CACNG4, RASSF10, GBP1, ZNF808, ECHDC2, SIPA1L2, FOXE1, ARSG, SNCA, SH3BGRL2, TMEM178A, GSTM4, CHST8, ZNF540, ZNF441, CRISPLD2, ARX, RAB3A, COL4A1, WNK2, APOC1, RPRM, CNR1, ECM1, IGF1, CNNM1, MAP3K21, FNDC5, DSG3, CNTN5, NKX6-1, BCAM, PCDH17, GLDN, TSPAN2, KCNG3, CACNA1H, CSRP2, ZNF529, KRTAP7-1, NCALD, CABLES1, LAMB4, PCLO, SLC5A12, ZNF85, SPTBN2, POU2AF3, RBP1, PCDHB10, CAVIN2, TXNRD2, PDK4, PRDX2, NFIB, TCF7L1, DOK3, GRAMD4, TRIM67, CPB1, NAALAD2, DUSP15, ZNF625, NTNG2, LOC101059915, NTRK3, RASL10A, CNTNAP3C, MEGF10, SLC27A6, SLC25A10, GPR37, ZNF738, GIPR, DCHS1, ZNF528, MCF2L2, ZNF570, ZNF43, MYEF2, EPHX4, CCN2, TFAP2A, AGBL1, ABCB1, ZNF221, CYTL1, CCN1, IMPG2, PLCH1, CYP39A1, DLAT, PLN, ANKRD6, RIMKLA, NMNAT3, LEF1, ZNF875, KIT, STK31, GLYATL2, CD7, ZNF704, LZTS1, DDAH2, DEPTOR, TRMT9B, TRIL, GMFG, SYT12, ASXL3, SLITRK1, STARD9, MTARC1, ZFP3, SYDE2, GNAO1, ANOS1, ZKSCAN3, NLRP11, RASEF, ZNF483, ZNF737, DMRT2, CA2, ZNF8, RASGRP3, IGSF11, REEP1, CIMIP2C, ZNF461, ZNF114, SYT14, PLEKHD1, PCDHB7, BMF, ZNF256, ZC3HAV1L, RXFP1, LPAR4, MYOCD, GMPR, PLAAT5, SULF2, SCGB1D2, SHOC1, MGAT4A, NRXN3, CDC42EP3, HRK, DNM3, ACTG2, RNF43, ZNF560, NXN, PATJ, NKAIN2, ADAMTS3, CBR3, SPON1, SCARF1, CNTNAP3, SLCO1C1, MYLK, CD24, NMU, FOXD3, CFAP251, SLC13A1, NRXN1, CA5B, MSTN, ITGA8, MRS2, SYNGR3, SLC16A14, RFLNB, ZNF681, MS4A7, RBPMS2, CPNE4, CENPV, GPLD1, DLL1, PLXNA4, DLK2, GPER1, RNLS, BCL2L11, SOX7, ZNF682, TGIF2, PCDHB13, CCN3, PLA2G7, CEND1, ZNF763, FN3K, ZNF699, MAN1C1, STAP2, ITGA4, C1orf115, ERC2, FRMD5, ZNF362, ADAMTS10, NTM, ZNF527, ELAVL2, IL17B, ATP13A5, DKK2, FAT3, IGFBPL1, PEAK3, FREM2, TMEM143, EFCAB12, ACSS1, HOXC13, CDH10, ATOH8, NECAB1, ACO2, SUCNR1, PCDHB5, PLCB2, CA8, ANGPTL1, MAP3K1, RUNDC3B, PCDHB6, POU3F4, CPED1, USP43, FZD9, ZNF141, SOX6, EYA1, MAGEB17, FEZF1, RASGRF2, SALL1, ST6GALNAC5, ZNF723, LPAR6, GLDC, BMP3, KRT17, MCRIP2, PDGFD, SIAH3, HAPLN1, SYT1, ZNF836, LPP, TMEM240, OPRD1, CYP26A1, C5orf46, TM4SF18, PERM1, TPRN, PDE7B, DDTL, PCDH7, ZNF608, CD34, ARAP2, ALS2CL, ENPEP, TMT1A, CCDC116, PRTG, TNXB, TP63, TFCP2L1, CHRM3, ST6GAL2, CHST12, TINCR, TENM1, FAXC, TM6SF1, LRP3, GNAL, TNFRSF13C, ZNF492, SORCS1, FSTL5, TIPARP, CXCL12, GPR55, LHX4, RNF150, NEUROG2, GATA2, PROM1, DUSP2, COL24A1, ZNF383, RNF115, SPAG17, F13A1, TNFSF12, SLC12A2, CLEC12B, ARHGAP20, PCDHB3, IRF4, LRP2, C7, LIMCH1, MACC1, TERT, PCDHB11, MAP3K15, HS3ST5, FGD6, ATP13A4, BAMBI, ELMO1, CHRD, DSCAM, DNAI7, OVCH2, CABP7, PREX2, GUCY1A2, KCNH1, SULF1, NUAK2, C4orf54, SLC38A4, SCN3A, PLCB1, FOXF2, SPINK5, DSP, RAPGEF4, SHISA2, GPR183, CYP27B1, HOXC11, FRMD3, GADL1, CATSPERQ, ESAM, WWC1, TCN2, SLC44A2, FOXC1, C4BPB, C6orf15, LBH, CER1, PRODH, HMGN3, KCNK13, ZNF100, MYCN, PCDHB9, ST6GALNAC3, NT5M, KALRN, MUSK, PTGFR, ST8SIA5, DCDC2, BMP5, PDGFRL, WDR72, ZNF793, SHISA3, TBX3, GPC3, PCDHB4, TBCE, ZNF132, C6orf163, LTK, IBA57, AOPEP, ADAMTSL2, NR0B1, TDRD6, CAMKV, FAM110B, ENPP4, UNC13A, ZIK1, BEND5, HIC1, ABCA9, CTSV, AGMAT, EDARADD, ACTA1, PIK3AP1, LOC122539214, TMPRSS2, JPH2, RCAN2, KRTAP20-2, CDH6, TMIE, MN1, PTCH2, ZNF611, CYP7B1, EGFLAM, SKAP1, SLC7A10, ANKRD30B, IL34, MARCKSL1, ACADL, ZNF718, PRR22, TMPRSS5, ZBTB18, BHLHE22, DRD1, ZNF850, CEACAM19, SLC16A2, OGDHL, KCNAB1, TEKTIP1, MPZL2, HLA-DOB, EDN1, TYRP1, ZNF566, PKD1L1, WNT4, SH3TC1, ARFGEF3, MB, ZNF726, SLCO2B1, FAM221A, SAMD10, CARD16, ASRGL1, ST3GAL5, ADD2, NRCAM, RTL3, FKBP5, MUC6, FBN2, HLF, ERG, SULT1C4, PRKAA2, NEDD9, C9orf152, SALL2, EPHA7, CACNA1I, LRRC2, CYP27A1, INSM1, EPHA5, MITF, NOSTRIN, UBD, ZNF443, PCDHGB6, ADRB2, CYP2J2, PRKAR2B, FEZ1, RBM20, ZNF69, CPXM1, GPNMB, OSR2, GRIP1, SORL1, HHIP, HGFAC, CHRNA1, CGAS, SECTM1, ASPA, UMODL1, KIAA0930, ZNF595, XIRP2, MAT1A, RHPN2, CP, B3GALNT1, PCDHB8, PTGER4, COL15A1, COL11A1, VWA7, ACAT2, ZNF44, DMRTA1, OTULINL, GCNT2, FSTL3, KCNK1, ZNF708, LYPD1, PI15, RHOJ, RBM24, ACADM, KIAA1614, LSMEM2, MYL9, PPP1R9A, TGM5, DNALI1, NKX2-2, SERPINF1, SLC15A2, MT3, NDUFAF5, PPM1H, VN1R1, LMNTD1, CYS1, ZNF10, PDE3B, ZNF491, SHISA7, TMEM52B, ACTN2, ZNF331, EFS, SYT13, HAS3, NTF3, SPATA25, TGFB2, ZNF677, MEGF6, ZNF71, PDE6A, SUGCT, ZNF880, TRO, SLC22A3, YPEL1, FAM184B, PLEKHS1, ADCY5, PCP4L1, CD96, DTX3, LRRTM2, ZNF253, UNC80, ZNF254, BRME1, SP8, WFIKKN1, ZNF420, SORT1, OVOL2, PCDHGB3, TEX15, SLC2A12, TAGLN, ZSCAN31, PROX1, ATP8B1, NXPH2, ZNF730, CDKN2C, LIMS2, FBXW10B, EFNA1, COMTD1, TRPC3, GTF2IRD2, MAP2K6, SOX21, MEST, ADGRL3, COL23A1, GBP2, CYP1B1, RNF133, LAMA2, DOC2B, PDLIM4, WFDC1, USP18, THBS1, SOX11, TSPAN32, ZMAT4, ZNF442, ZNF382, ZIC5, ESM1, CHRM2, MUC19, ZNF559, ZNF257, CNTNAP4, SLC25A18, SLC14A1, SLC25A6, ZNF626, CBLN2, SLC43A2, NANOS1, BAG1, MTARC2, EPB41L4A, IDH3A, SHE, KLRD1, DLX5, ZNF879, GBP6, ACBD7, SPECC1, GRAMD2B, BRICD5, PLEKHA7, ZNF385B, HOXA13, HPX, DOK5, RFTN1, TSFM, NTN4, PXDN, GALNT15, SCARF2, IFIT1, CCDC62, ZNF665, PAPLN, TFAP2C, CCL2, RDH13, DSC2, SMIM17, DIPK1A, SESN3, PODXL2, CDH3, PKD1L2, BST1, CCNA1, KLHDC7A, RGMA, ABCA13, BMP7, THSD7A, LRIG3, KATNAL2, PGCKA1, EPS8, ZNF431, NFE2L3, TRPV1, NCAM1, MUC20, TRPM2, CPXM2, CX3CL1, RNF223, ZNF493, COL4A2, RNF144B, ETNPPL, AKAP19, LRRC7, GLT8D2, ZNF814, SHROOM4, ZNF582, MCOLN3, GNRH2, DEF6, ACHE, CHRNE, ZNF649, ZNF98, ELOVL2, CASQ2, ARHGEF37, ZNF296, NEURL3, BCO2, DAB1, INAVA, KRT81, ZNF578, DEUP1, ZNF439, CD163, PODXL, CHST9, RYR2, SLC9A2, APOL3, ABCB4, FOXRED2, PEG10, NPAS4, RANBP17, STOX2, CD226, PSG4, VWF, NOL4, BMP6, ZNF345, EID3, SLC9A4, PHACTR3, ZNF485, PGBD5, GFRA1, GET4, ZNF90, ZNF93, PLA1A, F2R, TESPA1, RNF207, ZNF583, SLC16A10, ADAMTS9, GABRA2, CAPN9, SIM2, SP9, FGF9, SORCS3, ANKRD30A, STON1-GTF2A1L, MGAT5B, RTN4RL1, APCDD1, FOXF1, TRIM36, FAM169A, ST6GAL1, SLC22A23, PCDHB16, ZNF551, PCDHB15, GBGT1, KIF26B, DNASE1L2, PKP2, ZNF506, DLX6, CDH5, ZNF573, PTGES3L, ZNF208, ZNF140, KNDC1, IGFBP7, PTCD1, RAB11FIP4, ZNF676, P2RX7, PCDHA10, KCNE4, PSTPIP2, TPO, SH3BP4, ZNF66, NKD1, TRNP1, LYG2, MYH10, ADM5, PLXNA2, VAMP1, TMEM25, GABRG2, RORB, AMH, ARL13A, UNC5C, NNT, ADAMTS15, NLGN1, SLC40A1, RAB42, ZNF844, SEMA3A, SPON2, DHCR24, SH3GL2, WDFY4, C20orf204, NAV2, ZNF630, DIO2, DUSP26, NEB, GDNF, APOL4, BDH1, IQGAP2, ZNF610, RIPOR2, TRIM73, ZNF776, MSH4, KHDC1

Column: MOL2-16-219-s002.xlsx-LNZ308-upregulated-hgnc_symbol
Genes (1004): COL25A1, GABBR2, MAP3K1, NKD2, IDO1, DRD1, NUAK2, ZNF708, IFIT1, SLC1A4, IGFBP5, TPRN, NMNAT3, P2RX7, CCN3, AGBL1, U2AF1, TIMP3, NTM, HS3ST3B1, ESM1, ARHGAP20, ZNF98, MEPE, NTF3, FKBP5, CYP27A1, ZIK1, ZNF254, ZNF132, ZNF844, B3GALT2, DIPK1A, TNFSF15, TSFM, DNAI7, KATNAL2, OTULINL, FNDC5, TFAP2C, IRF4, IL7R, SLC15A2, NTNG2, IL17B, RUNDC3B, ANOS1, RHBDL1, TMIE, GBGT1, CDH6, SPTBN2, ZNF141, PDK4, TNS3, PLCB2, KIAA0930, CAMKV, ZNF439, COL24A1, WNT4, COL4A2, SPINK5, NANOS1, APOE, SHOC1, CX3CL1, ZNF608, LMNTD1, KNDC1, ZC3HAV1L, POTEC, PHACTR3, CHRNA1, PRICKLE1, LRIG3, NNT, CHRM3, OSR2, PGCKA1, CCN5, EFNA1, SYT1, NDRG2, GDNF, MYH10, SOX21, REC8, NKAIN2, KCNE4, FA2H, MAN1C1, NFE2L3, NRXN1, DEPTOR, ACADM, CHST8, TMEM178A, C4BPB, SCN1A, SPANXD, F13A1, EPHA5, MEGF10, GNAL, NRXN3, CACNA1H, NXN, ABCA13, GRM7, MUSK, HAPLN1, AMH, ZNF551, CDH5, FBXW10B, TRPC3, APOL4, CDH3, ACBD7, ADRB2, SALL2, NKX6-1, LTK, ZFP3, ZNF296, DNM3, MARCKSL1, CFHR1, TEKTIP1, ZNF649, GASK1B, RHPN2, PCDHB15, ERG, DOK5, ZNF789, NFIB, MEGF6, PLBD1, CTSV, ZNF382, SH3GL2, CARD16, SYNGR3, CCNA1, ELAVL2, FGL1, ANGPTL1, CEACAM1, ZNF502, KCNB1, SLC25A27, GALNT15, ZNF85, BST1, ASXL3, GRIP2, NRCAM, PTGER4, TMPRSS2, POU2AF3, SALL1, ZNF577, CFHR3, DLAT, PCDHA10, ZNF320, UNC5C, LYG2, LRRC7, CYP39A1, MYCN, CYTL1, PRTG, CPB1, FOXE1, SLC25A6, LZTS1, ANKRD6, PI15, SORCS1, ZNF738, RASGRP3, CCN1, DYNC1I1, STK31, ZNF814, PPP1R9A, ADCY5, PKD1L1, BPIFB4, COL23A1, ZNF723, MGAT5B, CEND1, COL11A1, PLCB1, ASPA, MCOLN3, CPNE4, ACO2, NPAS4, EDARADD, POU3F4, SPON2, ADAMTS3, DDTL, LAMA2, ACADL, BHLHE22, HLA-DOB, MRS2, PLEKHD1, TRIM36, MAT1A, OAZ3, TYRP1, PERM1, TXNRD2, GBX2, SKAP1, SLC6A19, TBCE, FZD9, COLEC10, NT5M, DDAH2, HUS1B, ZNF528, RNF115, SCN3A, FOXF1, ZNF701, SPATA25, EFHD1, ACTG2, ZNF582, RIPOR2, MSTN, OPRD1, PCDHGB3, EFS, ZNF607, EPHX4, PXYLP1, PLSCR4, PODXL2, TFCP2L1, GET4, SLC9A4, INHBC, ESAM, FEZF1, APOL3, SLC12A2, RASEF, LHX4, HMGN3, SHROOM4, NAV2, CLEC12B, FRMD3, PASK, GPR55, RTN4RL1, ANKRD30A, RTL3, ZNF570, B3GALNT1, CRISPLD2, NXPH2, GLT8D2, BMF, ZNF69, KCNJ2, PLA2G7, ZNF605, PPFIA2, NOTUM, ZMAT4, ZNF563, SP8, C5orf46, CNNM1, LIMCH1, CRYAB, INSM1, ZNF529, DNASE1L2, GPLD1, ZNF726, SYDE2, TSPAN2, ARHGEF37, RCAN2, AR, CDO1, AOPEP, SIAH3, NAALAD2, ZNF776, FSTL5, RAPGEF4, RDH13, KRTAP7-1, GPR37, MYLK, DCHS1, ABCB1, ZNF665, GTF2IRD2, SLC12A7, ZNF415, ZNF345, CACNA1I, C4orf54, WWC1, GLYATL2, MTUS1, SPATA9, SPON1, APOC1, GPR183, EPB41L4A, SLC44A2, EYA1, ACSS1, RNF144B, ARAP2, ECM1, PSG4, PREX2, CA2, RRAGD, IGFBPL1, MB, RASSF10, PEAK3, TNFRSF13C, RAB11FIP4, CP, SHISA7, ZNF253, SH3BP4, RASL10A, IL34, EID3, KIF1A, PAK6, SULF1, FRMD5, DAB1, CGAS, PDLIM4, RAB42, FAM221A, MCRIP2, PDE6A, ZFP82, UNC80, GRIP1, CBLN2, ZNF441, RNF207, CD96, TESPA1, TFAP2A, TRIM73, ZNF699, TENM1, CNN1, MPZL2, INAVA, TMEM217, SLC25A10, CLSTN2, GATA2, DSCAM, FGF17, RNF133, ZNF442, DLK2, HHIP, CPED1, SUCNR1, PCDHB4, FOXQ1, SLC25A18, SOX7, OLR1, EPHA7, ST6GAL2, ZNF71, TINCR, CDKN2C, RXFP1, TMSB15A, TIAM2, SLAMF7, BSPH1, ZNF718, PLAAT5, TNXB, SIPA1L2, EN1, WFIKKN1, BCL2L11, ABLIM1, SFRP2, GBP1, COL14A1, SCARF1, EFEMP1, SCUBE1, PLA1A, NEURL3, CAVIN2, SYT2, NCAM1, STARD9, RHOJ, TSPAN32, RASSF2, AMZ1, ZNF483, GLDC, MAP3K15, IRX2, C1orf115, DMRTA1, UNC13A, ZBTB18, KRT81, ZNF93, RBM20, HFM1, CAPN9, SCARA3, GIPR, ADAMTS20, DLL1, SPAG17, SLCO1C1, TGIF2, KLRD1, JPH2, CEACAM19, SORT1, LPAR4, PTCH2, IDH3A, PCLO, TMT1A, C6orf15, ZNF493, MCF2L2, SLC5A12, ITGA8, DTX3, ST3GAL5, DAPK2, DEF6, ZNF331, CYP2J2, MYEF2, CHRM2, CHST9, LRP2, SP9, RAB11FIP1, TCN2, SYT14, TMEM240, GSTM4, KHDC1, MT3, MUC19, ACTN2, CXCL12, TLL1, GMPR, CPXM2, CKB, WDFY4, NEUROG2, RILP, HLF, GABRA2, PLCH1, ATP2A3, CIMIP2C, TRPM2, RGMA, CD163, F2R, FABP3, FGD6, DKK2, MUC6, GBP2, ANKRD1, ZNF790, DOK3, TEX15, TAGLN, NKAIN1, RIMKLA, PDGFB, NRG4, PROM1, BMP4, PCDHB8, ST6GALNAC5, SYT13, SLC16A2, NMUR2, ZNF471, WFDC1, SRRM3, MCCC1, FOXC1, ZNF20, XIRP2, GPC3, CNTNAP3C, ZNF443, IGSF11, CCDC116, PRR22, TMEM52B, HPX, ASRGL1, CHRNE, KRTAP20-2, EGFLAM, ZNF100, ARX, RPRM, ZNF385B, GRAMD2B, HGFAC, CHN2, PDE7B, NTRK2, GADL1, ATP13A4, ARSG, ALDH5A1, PCDHB16, FGF9, ZNF625, TPO, DAAM2, ZNF383, CATSPERQ, ACAT2, ARL13A, HS3ST1, B4GALNT3, TNFSF12, MARVELD2, CACNG4, RPE65, ADAMTS10, FREM2, FOXD3, RBPMS2, DIO2, ALS2CL, ZNF66, GUCY1A2, VIPR2, C3orf70, ZNF730, CA5B, ZNF560, SHE, KSR2, ATOH8, SLC16A10, ZNF431, HIC1, CABP7, PKD1L2, HAS3, TDRD6, SLC22A23, ADM5, RASGEF1B, SLCO2B1, RYR2, CSRP2, COQ8A, PROX1, COL4A1, LEF1, ZNF677, THSD7A, ZNF486, ZDHHC22, SULF2, SOBP, NTRK3, MACC1, ETNPPL, MYL9, C9orf152, BRME1, CNTNAP4, HOXC11, GRIA3, SLITRK1, ZNF611, UBD, PIK3AP1, FAM184B, GNAO1, PCDHB7, CCDC62, HOXC12, TERT, ZNF610, ABCA9, KRT17, CBR3, CYP1B1, CD24, LRRN1, SLC13A1, BAG1, LAMA1, LBH, MN1, CCN2, GPER1, UMODL1, ADGRG6, HS3ST5, NEB, NLGN4X, DNALI1, BDH1, LIMS2, PKP2, ZNF8, PCDHB6, SYNM, PAPLN, PCDHB13, KIF26B, ZNF140, PLXNA4, CHRD, THBS1, COLQ, HMGCS1, PPP1R16B, TRPV1, GCNT2, ITGA4, SLC14A1, SLC16A14, PCDHB11, BMP3, ZNF793, NECAB1, LPAR1, CNTNAP3, TCF7L1, DHCR24, MITF, CNTN5, PPM1H, CENPV, DSP, ELOVL2, FEZ1, GFRA1, LYPD1, ENPP4, FBN2, SYT12, ST8SIA5, EPS8, PEG10, ZNF879, BAMBI, FZD4, KIT, SULT1C4, OGDHL, PATJ, PCDH17, HOXC13, LRRC2, NOSTRIN, SERPINF1, PSTPIP2, SESN3, RASGRF2, LSMEM2, GPD1, TSPAN7, SHISA2, BCO2, DLX6, ZNF583, ZNF257, TGFB2, OVOL2, ZNF676, ZNF626, ZNF880, BCAM, RANBP17, C6orf163, OVCH2, KCNK1, IGF1, TBX3, TRIL, GPNMB, DUSP15, ZNF362, RNLS, PLEKHS1, STON1-GTF2A1L, GRPR, ST6GAL1, ABCB4, ZNF221, SMIM17, ADGRL3, MYOCD, TRIM67, PRODH, CACNA1E, LRP3, ZNF736, DSG3, SLC40A1, TMEM170B, PCDH7, DLX5, FRAS1, SNCA, GZMA, FLRT3, TP63, FAM110B, POMZP3, ZNF300, DUSP26, DPYSL3, PDGFRL, NTN4, HRK, ZNF850, ZNF540, WDR72, VWF, PCDHB12, RBM24, GLDN, NCOR2, STOX2, ANKRD30B, ZNF559, PLXNA2, CA8, RAB3A, PTGFR, LPAR6, ZNF44, ZNF506, VN1R1, GMFG, IBA57, ZNF681, NKD1, ZNF704, CDC42EP3, EXPH5, APCDD1, SH3BGRL2, PLN, FN3K, ZNF527, SECTM1, EDN1, ELMO1, ZNF485, ADCY1, GABRG2, FAT3, SIK1, ARFGEF3, ZKSCAN3, TF, CCL2, MUC20, CHST12, FILIP1L, KCNAB1, C19orf18, TPM1, ZNF808, KLHDC7A, ZNF630, TM4SF18, NMU, BMP5, PGBD5, PDGFD, ST6GALNAC3, SLC16A6, TGM5, VAMP1, CABLES1, ZNF461, IRX1, KCNK13, RFTN1, C1QTNF2, ZNF875, TRNP1, ZNF595, CYP27B1, FAXC, PLEKHA7, PCDHGB6, SORL1, SORCS3, ENPEP, ADAMTSL2, CFAP251, RORB, PXDN, DOC2B, BMP6, ZNF114, EFCAB12, CEACAM20, IQGAP2, ABCG2, ECHDC2, FAM169A, PCDHB5, SOX11, PODXL, FSTL3, TRO, BMP7, GNRH2, FNDC1, IMPG2, NKX2-2, MAGEB17, RNF150, SLC27A6, TRAF5, TRMT9B, ZNF573, MEST, SCARF2, NEDD9, ZNF43, ZNF763, SYNGR1, DCDC2, AGMAT, SLC7A10, ACHE, KIAA1614, NLRP11, MSH4, CD226, FOXF2, SEMA3A, GBP6, BEND5, GRAMD4, SLC25A4, COL15A1, ATP13A5, ZNF10, NLGN1, CDH10, ZNF420, KIAA0319, YPEL1, ADAMTS9, ZNF492, KALRN, SAMD10, ROR1, CYP1A1, FOXRED2, CPXM1, SHISA3, C7, ADAMTS14, SLC9A2, SLC43A2, SPEF1, ZSCAN31, ENPP5, PDE3B, SGCZ, RNF223, DSC2, ZNF234, REEP1, RFLNB, TMEM143, PTGES3L, ZNF491, KCNH1, DEUP1, ADAMTS15, PRDX2, ADD2, ZNF836, MGAT4A, COMTD1, RNF43, SIM2, MAP2K6, PCDHB2, ZNF724, CYP26A1, RNF148, ZIC5, VWA7, NCALD, DMRT2, ZNF208, TMEM25, SCGB1D2, TIPARP, ESR2, NR0B1, C20orf204, TM6SF1, ZNF878, PTCD1, AHRR, SLC38A4, PCP4L1, STAP2, RBP1, SCN1B, WNK2, SH3TC1, MAP3K21, TMPRSS5, CD7, KCNG3, USP43, PRKAR2B, SLC2A12, ZNF578, PCDHB9, ZNF256, ZNF90, CASQ2, PPARGC1A, NEXN, MNX1, CYS1, FGD4, PCDHB10, IGFBP7, ACTA1, PRKAA2, SUGCT, NOL4, ZNF566, SOX6, ZNF682, LAMB4, BRICD5, CNR1, ZNF883, CER1, PCDHB3, SLC22A3, DUSP2, USP18, ERC2, HOXA13, LPP, NDUFAF5, CYP7B1, AKAP19, GRIN1, SPECC1, ZNF714, CLCNKA, ATP8B1, CD34, IGSF23, LRRTM2
